Paper: PMC13594184
Source: Rummagene, which extracts columns of genes from supplementary tables. Genes are given as human symbols even where the study used another organism, and not in the table's order.

Column: 41398_2026_4167_MOESM1_ESM.docx-7-PLS1_genes
Genes (32): CARTPT, RABEP1, RIMS1, PSMD14, DTNBP1, SV2C, EHF, HRH3, PPA2, SLC25A14, CSMD1, NPAS3, NRXN1, SMYD3, ABCG2, NRG3, NUBPL, UCP3, INSIG2, LRP1B, CACNA2D3, SNAP25, SLC44A3, CNTN4, EIF2AK4, TBC1D1, NALCN, SH2B1, TMEFF2, MAML3, CACNG3, LEPROT
